Gene lists read by software from the paper's tables and supplementary files (Rummagene). Names were converted to human gene symbols, whatever the organism studied; row order is not kept.

Genes (7): TBX3, SLC27A5, RUNX1T1, VRTN, PDGFD, TBXT, ACVR2A
Column: animals-15-03654.nxml-Table_1-Related_Genes

Paper: PMC12730088
